Source: Rummagene, which extracts columns of genes from supplementary tables. Genes are given as human symbols even where the study used another organism, and not in the table's order.

Genes (9): HLA-A, HLA-B, HLA-C, HLA-DPA1, HLA-DPB1, HLA-DQA1, HLA-DQB1, HLA-DRA, HLA-DRB1
Column: jhg2015102a.nxml--HLA_gene
Caption: Two examples of HLA genes and the associated diseases are described in Figure 4, **Table 3**  Number of eQTL SNVs linking expression level of HLA genesHLA-AHLA-CHLA-BHLA-DRAHLA-DRB1HLA-DQA1HLA-DQB1HLA-DPA1HLA-DPB1Total

Paper: PMC4660052
